Paper: PMC6950999
Source: Rummagene, which extracts columns of genes from supplementary tables. Genes are given as human symbols even where the study used another organism, and not in the table's order.

Column: 13148_2019_803_MOESM3_ESM.xlsx-Additional_File_3-Unnamed_7
Caption: alleles, range between 0 and 1 for 485,512 probes out of a total of 485,55**3**  Additional file 3. List of all 500 DMPs called in T21 neural lines
Genes (143): A2ML1 ABLIM3 ACOT6 ACSM5 ACTA1 ADARB2 ANKRD28 ANXA4 ATG16L2 B3GALT1 B3GNT3 BANF2 CBLB CBLN2 CCSER1 CD9 CDON CHST11 CIMIP2C CLMN CLN8 CLSTN2 CNKSR3 COBL COL21A1 COQ3 COX8A CUL3 CXXC5 CYP4F22 D2HGDH DCBLD1 DNAAF5 EPAS1 ERICH1 FARS2 FBRSL1 FREM2 FRK GALNT2 GAREM2 GDF3 GGCT GINS1 GLIS1 GMNN GNPDA2 GPR135 GPR19 GRIK4 H1-5 H2AC16 H4C1 HAAO HLA-A HLA-DQB1 HOXA3 HOXB3 HOXD3 HOXD4 ITIH3 JAKMIP3 JCAD KATNIP KIF26A KRTAP27-1 L3HYPDH LAMP3 LMF1 LRRTM4 MACO1 MAGI2 MBOAT4 MED13L MEIS1 MGMT MICU3 MMP19 NAXD NCAPH NEUROD6 NINJ2 NMBR NMNAT2 NPL NTSR1 OR2AG1 OXCT1 PAX5 PCSK9 PDHB PDILT PLVAP PNMA2 POLE PTGDR RAB11B RASA3 RBM43 RFTN1 RPF2 RPH3AL SACK1B SCAF11 SCFD2 SEC14L5 SHBG SLC25A37 SLC43A2 SLC46A2 SLC7A11 SMC1B SNAPIN SNRNP40 SP5 SPDEF SPIN1 STC1 SV2C SYT11 TG THBS2 TLE4 TMEM40 TNFAIP8 TNS1 TNXB TRPS1 TXNIP VAMP2 VXN WNT1 XYLT1 ZBTB38 ZBTB46 ZNF117 ZNF263 ZNF441 ZNF512 ZNF518B ZNF69 ZNF700 ZNF763

Column: 13148_2019_Article_803.nxml--Group
Caption: 323 DMPs in CGI+ regions were located close to an annotated gene (i.e., within **1**)  List of 37 enriched genes belonging to the DNA binding category (GO:0003677)HOX proteinsHOXD3MEIS1HOXA3HOXB3HIST1 proteinsHIST1H4AHIST1H2BKHIST1H2ALHIST1H1BZNF transcription factorsZNF512ZNF518BCXXC5FEZF1TRPS1ZNF263ZNF397OSZNF441ZNF69ZNF700ZNF763ZNF529Transcription factorsSP3NEUROD6PAX5CREBZFSIM2DNA-binding proteinsWRNIP1JRKFBXO21KDM2BPOLEWNT1SMC1B
Genes (32): CREBZF CXXC5 FBXO21 FEZF1 H1-5 H2AC16 H2BC12 H4C1 HOXA3 HOXB3 HOXD3 JRK KDM2B MEIS1 NEUROD6 PAX5 POLE SIM2 SMC1B SP3 TRPS1 WNT1 WRNIP1 ZNF263 ZNF441 ZNF512 ZNF518B ZNF529 ZNF69 ZNF700 ZNF763 ZSCAN30
